Gene lists read by software from the paper's tables and supplementary files (Rummagene). Names were converted to human gene symbols, whatever the organism studied; row order is not kept.

Genes (33): AKT1, ANKRD13C, BCL2, BMF, BRMS1, CAV1, CEACAM5, CEACAM6, CHEK2, CRYBA1, DAPK2, E2F1, IKBKG, ITGA5, ITGB1, MAP3K7, MCL1, MTOR, MYBBP1A, NOTCH1, NTRK2, PDK4, PIK3CA, PTK2, PTRH2, SIK1, SNAI2, SRC, STK11, TFDP1, TLE1, TLE5, TSC2
Column: 13046_2020_1533_MOESM5_ESM.xls-01_Gene_sets-GO_ANOIKIS
Caption: in the metastatic colorectal cancer cohort from GSE131418 (Fig. 3a, Additional file 3: Figure S**5**)  Additional file 5: Table S3. The results of ssGESA conducted in GSE131418

Genes (7): BRMS1, CHEK2, CRYBA1, MYBBP1A, PTRH2, SIK1, TLE5
Column: 13046_2020_1533_MOESM5_ESM.xls-01_Gene_sets-GO_POSITIVE_REGULATION_OF_ANOIKIS
Caption: in the metastatic colorectal cancer cohort from GSE131418 (Fig. 3a, Additional file 3: Figure S**5**)  Additional file 5: Table S3. The results of ssGESA conducted in GSE131418

Genes (16): BCL2, CAV1, CEACAM5, CEACAM6, ITGA5, ITGB1, MCL1, NOTCH1, NTRK2, PDK4, PIK3CA, PTK2, PTRH2, SNAI2, SRC, TLE1
Column: 13046_2020_1533_MOESM5_ESM.xls-01_Gene_sets-GO_NEGATIVE_REGULATION_OF_ANOIKIS
Caption: in the metastatic colorectal cancer cohort from GSE131418 (Fig. 3a, Additional file 3: Figure S**5**)  Additional file 5: Table S3. The results of ssGESA conducted in GSE131418

Genes (198): ABCB6, ADORA2B, AGL, AGRN, AK3, AK4, AKR1A1, ALDH7A1, ALDH9A1, ALDOA, ALDOB, ALG1, ANG, ANGPTL4, ANKZF1, ARPP19, ARTN, AURKA, B3GALT6, B3GAT1, B3GAT3, B3GNT3, B4GALT1, B4GALT2, B4GALT4, B4GALT7, BIK, BPNT1, CACNA1H, CAPN5, CASP6, CD44, CDK1, CENPA, CHPF, CHPF2, CHST1, CHST12, CHST2, CHST4, CHST6, CITED2, CLDN3, CLDN9, CLN6, COG2, COL5A1, COPB2, CTH, CXCR4, CYB5A, DCN, DDIT4, DEPDC1, DLD, DPYSL4, DSC2, ECD, EFNA3, EGFR, EGLN3, ELF3, ENO1, ENO2, ERO1A, EXT1, EXT2, FAM162A, FBP2, FKBP4, FUT8, G6PD, GAL3ST1, GALE, GALK1, GALK2, GAPDHS, GCLC, GFPT1, GFUS, GLCE, GLRX, GMPPA, GMPPB, GNE, GNPDA1, GOT1, GOT2, GPC1, GPC3, GPC4, GPR87, GUSB, GYS1, GYS2, HAX1, HDLBP, HK2, HMMR, HOMER1, HS2ST1, HS6ST2, HSPA5, IDH1, IDUA, IER3, IGFBP3, IL13RA1, IRS2, ISG20, KDELR3, KIF20A, KIF2A, LCT, LDHA, LDHC, LHPP, LHX9, MDH1, MDH2, ME1, ME2, MED24, MERTK, MET, MIF, MIOX, MPI, MXI1, NANP, NASP, NDST3, NDUFV3, NSDHL, NT5E, P4HA1, P4HA2, PAM, PAXIP1, PC, PDK3, PFKFB1, PFKP, PGAM1, PGAM2, PGK1, PGM2, PHKA2, PKM, PKP2, PLOD1, PLOD2, PMM2, POLR3K, PPFIA4, PPIA, PPP2CB, PRPS1, PSMC4, PYGB, PYGL, QSOX1, RARS1, RBCK1, RPE, RRAGD, SAP30, SDC1, SDC2, SDC3, SDHC, SLC16A3, SLC25A10, SLC25A13, SLC35A3, SLC37A4, SOD1, SOX9, SPAG4, SRD5A3, STC1, STC2, STMN1, TALDO1, TFF3, TGFA, TGFBI, TKTL1, TPBG, TPI1, TPST1, TXN, UGP2, VCAN, VEGFA, VLDLR, XYLT2, ZNF292
Column: 13046_2020_1533_MOESM5_ESM.xls-01_Gene_sets-HALLMARK_GLYCOLYSIS
Caption: in the metastatic colorectal cancer cohort from GSE131418 (Fig. 3a, Additional file 3: Figure S**5**)  Additional file 5: Table S3. The results of ssGESA conducted in GSE131418

Genes (157): AADAT, ACAA1, ACAA2, ACADL, ACADM, ACADS, ACADVL, ACAT2, ACO2, ACOT2, ACOT8, ACOX1, ACSL1, ACSL4, ACSL5, ACSM3, ACSS1, ADH1C, ADH7, ADIPOR2, ADSL, ALAD, ALDH1A1, ALDH3A1, ALDH3A2, ALDH9A1, ALDOA, AOC3, APEX1, AQP7, AUH, BCKDHB, BLVRA, BMPR1B, BPHL, CA2, CA4, CA6, CBR1, CBR3, CD1D, CD36, CEL, CIDEA, CPOX, CPT1A, CPT2, CRAT, CRYZ, CYP1A1, CYP4A11, CYP4A22, D2HGDH, DECR1, DHCR24, DLD, DLST, ECH1, ECHS1, ECI1, ECI2, EHHADH, ELOVL5, ENO2, ENO3, EPHX1, ERP29, ETFDH, FABP1, FABP2, FASN, FH, FMO1, G0S2, GABARAPL1, GAD2, GAPDHS, GCDH, GLUL, GPD1, GPD2, GRHPR, GSTZ1, H2AZ1, HADH, HADHB, HAO2, HCCS, HIBCH, HMGCL, HMGCS1, HMGCS2, HPGD, HSD17B10, HSD17B11, HSD17B4, HSD17B7, HSDL2, HSP90AA1, HSPH1, IDH1, IDH3B, IDH3G, IDI1, IL4I1, INMT, KMT5A, LDHA, LGALS1, LTC4S, MAOA, MCEE, MDH1, MDH2, ME1, METAP1, MGLL, MIF, MIX23, MLYCD, NBN, NCAPH2, NSDHL, NTHL1, ODC1, OSTC, PCBD1, PDHA1, PDHB, PPARA, PRDX6, PSME1, PTPRG, PTS, RAP1GDS1, RDH11, RDH16, REEP6, RETSAT, S100A10, SDHA, SDHC, SDHD, SERINC1, SLC22A5, SMS, SUCLA2, SUCLG1, SUCLG2, TDO2, TP53INP2, UBE2L6, UGDH, UROD, UROS, VNN1, YWHAH
Column: 13046_2020_1533_MOESM5_ESM.xls-01_Gene_sets-HALLMARK_FATTY_ACID_METABOLISM
Caption: in the metastatic colorectal cancer cohort from GSE131418 (Fig. 3a, Additional file 3: Figure S**5**)  Additional file 5: Table S3. The results of ssGESA conducted in GSE131418

Genes (200): ABCB7, ACAA1, ACAA2, ACADM, ACADSB, ACADVL, ACAT1, ACO2, AFG3L2, AIFM1, ALAS1, ALDH6A1, ATP1B1, ATP5F1A, ATP5F1B, ATP5F1C, ATP5F1D, ATP5F1E, ATP5MC1, ATP5MC2, ATP5MC3, ATP5ME, ATP5MF, ATP5MG, ATP5PB, ATP5PD, ATP5PF, ATP5PO, ATP6AP1, ATP6V0B, ATP6V0C, ATP6V0E1, ATP6V1C1, ATP6V1D, ATP6V1E1, ATP6V1F, ATP6V1G1, ATP6V1H, BAX, BCKDHA, BDH2, CASP7, COX10, COX11, COX15, COX17, COX4I1, COX5A, COX5B, COX6A1, COX6B1, COX6C, COX7A2, COX7A2L, COX7B, COX7C, COX8A, COXFA4, CPT1A, CS, CYB5A, CYB5R3, CYC1, CYCS, DECR1, DLAT, DLD, DLST, ECH1, ECHS1, ECI1, ETFA, ETFB, ETFDH, FDX1, FH, FXN, GLUD1, GOT2, GPI, GPX4, GRPEL1, HADHA, HADHB, HCCS, HSD17B10, HSPA9, HTRA2, IDH1, IDH2, IDH3A, IDH3B, IDH3G, IMMT, ISCA1, ISCU, LDHA, LDHB, LRPPRC, MAOB, MDH1, MDH2, MFN2, MGST3, MPC1, MRPL11, MRPL15, MRPL34, MRPL35, MRPS11, MRPS12, MRPS15, MRPS22, MRPS30, MTRF1, MTRR, MTX2, NDUFA1, NDUFA2, NDUFA3, NDUFA5, NDUFA6, NDUFA7, NDUFA8, NDUFA9, NDUFAB1, NDUFB1, NDUFB2, NDUFB3, NDUFB4, NDUFB5, NDUFB6, NDUFB7, NDUFB8, NDUFC1, NDUFC2, NDUFS1, NDUFS2, NDUFS3, NDUFS4, NDUFS6, NDUFS7, NDUFS8, NDUFV1, NDUFV2, NNT, NQO2, OAT, OGDH, OPA1, OXA1L, PDHA1, PDHB, PDHX, PDK4, PDP1, PHB2, PHYH, PMPCA, POLR2F, POR, PRDX3, RETSAT, RHOT1, RHOT2, SDHA, SDHB, SDHC, SDHD, SLC25A11, SLC25A12, SLC25A20, SLC25A3, SLC25A4, SLC25A5, SLC25A6, SUCLA2, SUCLG1, SUPV3L1, SURF1, TCIRG1, TIMM10, TIMM13, TIMM17A, TIMM50, TIMM8B, TIMM9, TOMM22, TOMM70, UQCR10, UQCR11, UQCRB, UQCRC1, UQCRC2, UQCRFS1, UQCRH, UQCRQ, VDAC1, VDAC2, VDAC3
Column: 13046_2020_1533_MOESM5_ESM.xls-01_Gene_sets-HALLMARK_OXIDATIVE_PHOSPHORYLATION
Caption: in the metastatic colorectal cancer cohort from GSE131418 (Fig. 3a, Additional file 3: Figure S**5**)  Additional file 5: Table S3. The results of ssGESA conducted in GSE131418

Genes (199): ABCC2, ABCC3, ABCD2, ABHD6, ACO2, ACOX1, ACOX2, ACOX3, ACP1, ACP2, ACSM1, ADH1C, ADH5, ADH7, AHCY, AKR1C2, AKR1C3, ALAS1, ALDH2, ALDH3A1, ALDH9A1, ANGPTL3, AOX1, AP4B1, APOE, AQP9, ARG1, ARG2, ARPP19, ASL, ATOH8, ATP2A2, BCAR1, BCAT1, BLVRB, BPHL, CA2, CASP6, CAT, CBR1, CCL25, CD36, CDA, CDO1, CES1, CFB, CNDP2, COMT, CROT, CRP, CSAD, CYB5A, CYFIP2, CYP17A1, CYP1A1, CYP1A2, CYP26A1, CYP27A1, CYP2C18, CYP2E1, CYP2J2, CYP2S1, CYP4F2, DCXR, DDAH2, DDC, DDT, DHPS, DHRS1, DHRS7, ECH1, ELOVL5, ENPEP, ENTPD5, EPHA2, EPHX1, ESR1, ETFDH, ETS2, F10, F11, FABP1, FAH, FAS, FBLN1, FBP1, FETUB, FMO1, FMO3, G6PC1, GABARAPL1, GAD1, GART, GCH1, GCKR, GCLC, GCNT2, GNMT, GSR, GSS, GSTA3, GSTM4, GSTO1, GSTT2, HACL1, HES6, HGFAC, HMOX1, HNF4A, HPRT1, HRG, HSD11B1, HSD17B2, ID2, IDH1, IGF1, IGFBP1, IGFBP4, IL1R1, IRF8, ITIH1, ITIH4, JUP, KARS1, KYNU, LCAT, LEAP2, LONP1, LPIN2, MAN1A1, MAOA, MBL2, MCCC2, MPP2, MT2A, MTHFD1, NDRG2, NFS1, NINJ1, NMT1, NPC1, NQO1, PAPSS2, PC, PDK4, PDLIM5, PEMT, PGD, PGRMC1, PINK1, PLG, PMM1, POR, PPARD, PROS1, PSMB10, PTGDS, PTGES, PTGES3, PTGR1, PTS, PYCR1, RAP1GAP, RBP4, REG1A, RETSAT, SAR1B, SERPINA6, SERPINE1, SERTAD1, SHMT2, SLC12A4, SLC1A5, SLC22A1, SLC35B1, SLC35D1, SLC46A3, SLC6A12, SLC6A6, SMOX, SPINT2, SSR3, TAT, TDO2, TGFB2, TKFC, TMBIM6, TMEM176B, TMEM97, TNFRSF1A, TPST1, TTPA, TYR, UGDH, UPB1, UPP1, VNN1, VTN, XDH
Column: 13046_2020_1533_MOESM5_ESM.xls-01_Gene_sets-HALLMARK_XENOBIOTIC_METABOLISM
Caption: in the metastatic colorectal cancer cohort from GSE131418 (Fig. 3a, Additional file 3: Figure S**5**)  Additional file 5: Table S3. The results of ssGESA conducted in GSE131418

Genes (194): ABCB6, ABCG2, ACKR1, ACP5, ACSL6, ADD1, ADD2, ADIPOR1, AGPAT4, AHSP, ALAD, ALAS2, ALDH1L1, ALDH6A1, ANK1, AQP3, ARHGEF12, ARL2BP, ASNS, ATG4A, ATP6V0A1, BACH1, BCAM, BLVRA, BLVRB, BMP2K, BNIP3L, BPGM, BSG, BTG2, BTRC, C3, CA1, CA2, CAST, CAT, CCDC28A, CCND3, CDC27, CIRSR, CLCN3, CLIC2, CPOX, CTNS, CTSB, CTSE, DAAM1, DCAF10, DCAF11, DCUN1D1, DMTN, E2F2, EIF2AK1, ELL2, ENDOD1, EPB41, EPB42, EPOR, ERMAP, EZH1, FBXO34, FBXO7, FBXO9, FECH, FN3K, FOXJ2, FOXO3, FTCD, GAPVD1, GATA1, GCLC, GCLM, GDE1, GLRX5, GMPS, GYPA, GYPB, GYPC, GYPE, H1-0, H4C3, HAGH, HBB, HBD, HBQ1, HBZ, HDGF, HEBP1, HMBS, HTATIP2, HTRA2, ICAM4, IGSF3, ISCA1, KAT2B, KDM7A, KEL, KHNYN, KLF1, KLF3, LAMP2, LMO2, LPIN2, LRP10, MAP2K3, MARK3, MBOAT2, MFHAS1, MGST3, MINPP1, MKRN1, MOCOS, MOSPD1, MPP1, MXI1, MYL4, NARF, NCOA4, NEK7, NFE2, NFE2L1, NNT, NR3C1, NUDT4, OPTN, OSBP2, P4HA2, PC, PDZK1IP1, PICALM, PIGQ, PPOX, PPP2R5B, PRDX2, PSMD9, RAD23A, RANBP10, RAP1GAP, RBM38, RBM5, RCL1, RHAG, RHCE, RHD, RIOK3, RNF123, RNF19A, SDCBP, SEC14L1, SELENBP1, SIDT2, SLC10A3, SLC11A2, SLC22A4, SLC25A37, SLC25A38, SLC2A1, SLC30A1, SLC30A10, SLC4A1, SLC66A2, SLC6A8, SLC6A9, SLC7A11, SMOX, SNCA, SPTA1, SPTB, SYNJ1, TAL1, TCEA1, TENT5C, TFDP2, TFRC, TMCC2, TMEM9B, TNRC6B, TNS1, TOP1, TRAK2, TRIM10, TRIM58, TSPAN5, TSPO2, TYR, UBAC1, UCP2, UROD, UROS, USP15, VEZF1, XK, XPO7, YPEL5
Column: 13046_2020_1533_MOESM5_ESM.xls-01_Gene_sets-HALLMARK_HEME_METABOLISM
Caption: in the metastatic colorectal cancer cohort from GSE131418 (Fig. 3a, Additional file 3: Figure S**5**)  Additional file 5: Table S3. The results of ssGESA conducted in GSE131418

Genes (112): ABCA1, ABCA2, ABCA3, ABCA4, ABCA5, ABCA6, ABCA8, ABCA9, ABCD1, ABCD2, ABCD3, ABCG4, ABCG8, ACSL1, ACSL5, AGXT, AKR1D1, ALDH1A1, ALDH8A1, ALDH9A1, AMACR, APOA1, AQP9, AR, ATXN1, BBOX1, BCAR3, BMP6, CAT, CH25H, CROT, CYP27A1, CYP39A1, CYP46A1, CYP7A1, CYP7B1, CYP8B1, DHCR24, DIO1, DIO2, EFHC1, EPHX2, FADS1, FADS2, FDXR, GC, GCLM, GNMT, GNPAT, GSTK1, HACL1, HAO1, HSD17B11, HSD17B4, HSD17B6, HSD3B1, HSD3B7, IDH1, IDH2, IDI1, ISOC1, KLF1, LCK, LIPE, LONP2, MLYCD, NEDD4, NPC1, NR0B2, NR1H4, NR1I2, NR3C2, NUDT12, OPTN, PAOX, PECR, PEX1, PEX11A, PEX11G, PEX12, PEX13, PEX16, PEX19, PEX26, PEX6, PEX7, PFKM, PHYH, PIPOX, PNPLA8, PRDX5, PXMP2, RBP1, RETSAT, RXRA, RXRG, SCP2, SERPINA6, SLC23A1, SLC23A2, SLC27A2, SLC27A5, SLC29A1, SLC35B2, SLC67A1, SLCO1A2, SOAT2, SOD1, SULT1B1, SULT2B1, TFCP2L1, TTR
Column: 13046_2020_1533_MOESM5_ESM.xls-01_Gene_sets-HALLMARK_BILE_ACID_METABOLISM
Caption: in the metastatic colorectal cancer cohort from GSE131418 (Fig. 3a, Additional file 3: Figure S**5**)  Additional file 5: Table S3. The results of ssGESA conducted in GSE131418

Genes (367): AADAT, AANAT, AASS, ACAD8, ACADSB, ACAT1, ACMSD, ADI1, ADO, AFMID, AGMAT, AGXT, AGXT2, AHCY, AIMP1, AIMP2, ALDH18A1, ALDH4A1, ALDH6A1, ALDH7A1, ALDH9A1, AMD1, AMDHD1, AMT, APIP, ARG1, ARG2, ASL, ASMT, ASNS, ASPA, ASPG, ASPNAT, ASRGL1, ASS1, AUH, AZIN1, AZIN2, BBOX1, BCAT1, BCAT2, BCKDHA, BCKDHB, BCKDK, BHMT, BHMT2, CARNMT1, CARNS1, CBS, CDO1, CGA, CHDH, CKB, CKM, CKMT1A, CKMT1B, CKMT2, CPS1, CRYM, CSAD, CTH, DAO, DARS1, DBH, DBT, DCT, DDC, DDO, DHTKD1, DIO1, DIO2, DIO3, DLAT, DLD, DLST, DMGDH, DUOX1, DUOX2, EEF1E1, EEFSEC, ENOPH1, EPRS1, ETHE1, FAH, FAU, FOLH1, FTCD, GADL1, GAMT, GATM, GCAT, GCDH, GCSH, GLDC, GLS, GLS2, GLUD1, GLUD2, GLUL, GNMT, GOT1, GOT2, GPT, GPT2, GRHPR, GSR, GSTZ1, HAAO, HAL, HAO1, HDC, HGD, HIBADH, HIBCH, HNMT, HOGA1, HPD, HSD17B10, HYKK, IARS1, IDO1, IDO2, IL4I1, INMT, IVD, IYD, KARS1, KMO, KYAT1, KYAT3, KYNU, LARS1, LIAS, LIPT1, LIPT2, MAT1A, MCCC1, MCCC2, MPST, MRI1, MTAP, MTR, MTRR, NAALAD2, NAGS, NDUFAB1, NMRAL1, NNMT, NQO1, OAT, OAZ1, OAZ2, OAZ3, OCA2, ODC1, OGDH, OTC, PAH, PAOX, PAPSS1, PAPSS2, PCBD1, PDHA1, PDHA2, PDHB, PDHX, PHGDH, PHYKPL, PIPOX, PNMT, PPM1K, PRODH, PRODH2, PSAT1, PSMA1, PSMA2, PSMA3, PSMA4, PSMA5, PSMA6, PSMA7, PSMA8, PSMB1, PSMB10, PSMB11, PSMB2, PSMB3, PSMB4, PSMB5, PSMB6, PSMB7, PSMB8, PSMB9, PSMC1, PSMC2, PSMC3, PSMC4, PSMC5, PSMC6, PSMD1, PSMD10, PSMD11, PSMD12, PSMD13, PSMD14, PSMD2, PSMD3, PSMD4, PSMD5, PSMD6, PSMD7, PSMD8, PSMD9, PSME1, PSME2, PSME3, PSME4, PSMF1, PSPH, PSTK, PXMP2, PYCR1, PYCR2, PYCR3, QDPR, RARS1, RIDA, RIMKLA, RIMKLB, RPL10, RPL10A, RPL10L, RPL11, RPL12, RPL13, RPL13A, RPL14, RPL15, RPL17, RPL18, RPL18A, RPL19, RPL21, RPL22, RPL22L1, RPL23, RPL23A, RPL24, RPL26, RPL26L1, RPL27, RPL27A, RPL28, RPL29, RPL3, RPL30, RPL31, RPL32, RPL34, RPL35, RPL35A, RPL36, RPL36A, RPL36AL, RPL37, RPL37A, RPL38, RPL39, RPL39L, RPL3L, RPL4, RPL41, RPL5, RPL7, RPL7A, RPL8, RPL9, RPLP0, RPLP1, RPLP2, RPS10, RPS11, RPS12, RPS13, RPS14, RPS15, RPS15A, RPS16, RPS17, RPS18, RPS19, RPS2, RPS20, RPS21, RPS23, RPS24, RPS25, RPS26, RPS27, RPS27A, RPS27L, RPS28, RPS29, RPS3, RPS3A, RPS4X, RPS4Y1, RPS4Y2, RPS5, RPS6, RPS7, RPS8, RPS9, RPSA, SARDH, SAT1, SCLY, SDS, SDSL, SECISBP2, SEM1, SEPHS2, SEPSECS, SERINC1, SERINC2, SERINC3, SERINC4, SERINC5, SHMT1, SLC25A10, SLC25A12, SLC25A13, SLC25A15, SLC25A2, SLC25A21, SLC36A4, SLC3A2, SLC44A1, SLC45A2, SLC5A5, SLC6A11, SLC6A12, SLC6A7, SLC6A8, SLC7A5, SMOX, SMS, SQOR, SRM, SRR, SUOX, TAT, TDO2, TH, TMLHE, TPH1, TPH2, TPO, TSHB, TST, TSTD1, TXN2, TXNRD1, TYR, TYRP1, UBA52, UROC1
Column: 13046_2020_1533_MOESM5_ESM.xls-01_Gene_sets-REACTOME_METABOLISM_OF_AMINO_ACIDS_AND_DERIVATIVES
Caption: in the metastatic colorectal cancer cohort from GSE131418 (Fig. 3a, Additional file 3: Figure S**5**)  Additional file 5: Table S3. The results of ssGESA conducted in GSE131418

Genes (22): AKT1, BAD, CASP9, CHUK, FASLG, FOXO1, FOXO3, FOXO4, GH1, GHR, HSP90AA1, IKBKB, IKBKG, NFKB1, NFKBIA, PDPK1, PIK3CA, PIK3CG, PIK3R1, PPP2CA, RELA, YWHAH
Column: 13046_2020_1533_MOESM5_ESM.xls-01_Gene_sets-BIOCARTA_AKT_PATHWAY
Caption: in the metastatic colorectal cancer cohort from GSE131418 (Fig. 3a, Additional file 3: Figure S**5**)  Additional file 5: Table S3. The results of ssGESA conducted in GSE131418

Genes (35): AKT1, AKT2, AKT3, BAD, BCL2L1, CASP9, CDKN1A, CDKN1B, CHUK, FOXO1, FOXO3, FOXO4, GSK3A, GSK3B, HSP90AA1, KPNA1, MAP3K5, MAPKAP1, MLST8, MTOR, PDPK1, PRKACA, PRKDC, RAF1, RICTOR, SFN, SLC2A4, SRC, TBC1D4, YWHAB, YWHAE, YWHAG, YWHAH, YWHAQ, YWHAZ
Column: 13046_2020_1533_MOESM5_ESM.xls-01_Gene_sets-PID_PI3KCI_AKT_PATHWAY
Caption: in the metastatic colorectal cancer cohort from GSE131418 (Fig. 3a, Additional file 3: Figure S**5**)  Additional file 5: Table S3. The results of ssGESA conducted in GSE131418

Genes (9): IRS1, IRS2, NGF, NTRK1, PIK3CA, PIK3CB, PIK3R1, PIK3R2, RHOA
Column: 13046_2020_1533_MOESM5_ESM.xls-01_Gene_sets-REACTOME_PI3K_AKT_ACTIVATION
Caption: in the metastatic colorectal cancer cohort from GSE131418 (Fig. 3a, Additional file 3: Figure S**5**)  Additional file 5: Table S3. The results of ssGESA conducted in GSE131418

Genes (25): ABI1, BRCA1, CDC5L, ERBIN, ERF, HERC5, HNRNPH1, IFI6, IFIH1, IFIT1, IFIT3, IFITM2, INHBC, ISG15, LYST, MAP2K5, MX1, OAS3, PLSCR1, PRKAR1A, SGK2, SOAT1, TAT, TCTN2, U2AF2
Column: 13046_2020_1533_MOESM5_ESM.xls-01_Gene_sets-XU_AKT1_TARGETS_6HR
Caption: in the metastatic colorectal cancer cohort from GSE131418 (Fig. 3a, Additional file 3: Figure S**5**)  Additional file 5: Table S3. The results of ssGESA conducted in GSE131418

Genes (8): B3GALNT1, BRCA1, IFI6, MAP2K5, PLXDC1, RARB, SEC24D, TRPC3
Column: 13046_2020_1533_MOESM5_ESM.xls-01_Gene_sets-XU_AKT1_TARGETS_48HR
Caption: in the metastatic colorectal cancer cohort from GSE131418 (Fig. 3a, Additional file 3: Figure S**5**)  Additional file 5: Table S3. The results of ssGESA conducted in GSE131418

Paper: PMC6993408 (part 1 of 2)
